Paper: PMC8113309
Source: Rummagene, which extracts columns of genes from supplementary tables. Genes are given as human symbols even where the study used another organism, and not in the table's order.

Column: 401_2021_Article_2293.nxml--Antigen
Caption: Sections were incubated overnight at 4 ºC with primary antibodies (for details, see Table **2**)  Primary antibody detailsCD19CD3CD4CD68CD79aCD8HLA class II (CR3/43)HLA class II (OX6)HuC/DIBA1LAMP1MOGP2RY12SynaptophysinTMEM119vGAT
Genes (9): AIF1, CD19, P2RY12, TMEM119, CD8A, LAMP1, MOG, CD4, CD68
